Source: Rummagene, which extracts columns of genes from supplementary tables. Genes are given as human symbols even where the study used another organism, and not in the table's order.

Genes (11): CCKAR, FZD10, HSPA8, IL7R, LHCGR, MYLK2, NDUFS2, OR1B1, PF4V1, RAB11FIP3, RAF1
Column: Data_Sheet_2.xlsx-Table_S9-Unnamed_174
Caption: of DEGs is shown in Supplementary Figure S1, and all DEGs are listed in **Supplementary Table S1**  Click here for additional data file

Genes (11): BRS3, CLTA, CXCL8, FZD5, GRK6, HSPB1, OR1J1, PAK2, PPP1CA, TBXA2R, TP53
Column: Data_Sheet_2.xlsx-Table_S9-Unnamed_175
Caption: of DEGs is shown in Supplementary Figure S1, and all DEGs are listed in **Supplementary Table S1**  Click here for additional data file

Genes (11): CLTB, F2RL1, IL12RB1, MAPK3, MYL9, MYLK3, NDUFB4, OR10G7, PIK3CA, PTEN, PTPRR
Column: Data_Sheet_2.xlsx-Table_S9-Unnamed_176
Caption: of DEGs is shown in Supplementary Figure S1, and all DEGs are listed in **Supplementary Table S1**  Click here for additional data file

Genes (11): ARHGAP35, CLTC, HRH1, IL12B, LAMTOR3, NDUFS3, OR10G4, PIK3CB, PIK3R3, RHOA, TAAR1
Column: Data_Sheet_2.xlsx-Table_S9-Unnamed_177
Caption: of DEGs is shown in Supplementary Figure S1, and all DEGs are listed in **Supplementary Table S1**  Click here for additional data file

Genes (9): CCKBR, CHMP4C, CXCL9, GADD45A, IL13, NDUFB5, OR5M1, RAC1, TCF7L1
Column: Data_Sheet_2.xlsx-Table_S9-Unnamed_178
Caption: of DEGs is shown in Supplementary Figure S1, and all DEGs are listed in **Supplementary Table S1**  Click here for additional data file

Genes (11): CALML6, CYC1, GRK4, IL12RB2, INS, MCHR2, NGF, OR5M10, PIK3CD, RALGDS, SOS1
Column: Data_Sheet_2.xlsx-Table_S9-Unnamed_179
Caption: of DEGs is shown in Supplementary Figure S1, and all DEGs are listed in **Supplementary Table S1**  Click here for additional data file

Genes (10): CLTA, DDIT3, F2RL2, IL11RA, MAPK1, MYL11, NCF1, OR6M1, PARD3, PTCH1
Column: Data_Sheet_2.xlsx-Table_S9-Unnamed_180
Caption: of DEGs is shown in Supplementary Figure S1, and all DEGs are listed in **Supplementary Table S1**  Click here for additional data file

Genes (10): CLTB, ELMO1, GRK5, IL12A, MAP3K14, MAPK8, MITF, NTSR1, OR6X1, RAC2
Column: Data_Sheet_2.xlsx-Table_S9-Unnamed_181
Caption: of DEGs is shown in Supplementary Figure S1, and all DEGs are listed in **Supplementary Table S1**  Click here for additional data file

Genes (10): ASAP1, CLTC, CTNNA3, EGFR, KDR, NMBR, OR8G5, SHC2, TAOK1, WASL
Column: Data_Sheet_2.xlsx-Table_S9-Unnamed_182
Caption: of DEGs is shown in Supplementary Figure S1, and all DEGs are listed in **Supplementary Table S1**  Click here for additional data file

Genes (10): CHRM5, FOS, GSK3B, HDAC1, NTRK1, OR12D3, PDGFA, PPBP, TAAR9, TNFRSF1B
Column: Data_Sheet_2.xlsx-Table_S9-Unnamed_183
Caption: of DEGs is shown in Supplementary Figure S1, and all DEGs are listed in **Supplementary Table S1**  Click here for additional data file

Genes (10): EPN1, FGF22, GRK4, HDAC2, IFNA17, LAMA1, LPAR6, OR5M9, RAC3, TNR
Column: Data_Sheet_2.xlsx-Table_S9-Unnamed_184
Caption: of DEGs is shown in Supplementary Figure S1, and all DEGs are listed in **Supplementary Table S1**  Click here for additional data file

Genes (9): EGF, MYLK2, OR5B17, P2RY4, PARD3, PDGFB, PIAS3, TBPL1, TNFRSF1A
Column: Data_Sheet_2.xlsx-Table_S9-Unnamed_185
Caption: of DEGs is shown in Supplementary Figure S1, and all DEGs are listed in **Supplementary Table S1**  Click here for additional data file

Genes (9): GRK5, HTT, IFNA21, LAMA3, NKX3-1, NLK, OR1L8, P2RY6, SSH3
Column: Data_Sheet_2.xlsx-Table_S9-Unnamed_186
Caption: of DEGs is shown in Supplementary Figure S1, and all DEGs are listed in **Supplementary Table S1**  Click here for additional data file

Genes (8): ITGA3, OR10Q1, PDGFRA, PIK3CG, PPP1CA, S1PR1, TNFRSF18, TNXB
Column: Data_Sheet_2.xlsx-Table_S9-Unnamed_187
Caption: of DEGs is shown in Supplementary Figure S1, and all DEGs are listed in **Supplementary Table S1**  Click here for additional data file

Genes (8): APC2, IFNA6, LAMA2, MAPK3, OR1N2, P2RY11, PIK3R1, PRKACA
Column: Data_Sheet_2.xlsx-Table_S9-Unnamed_188
Caption: of DEGs is shown in Supplementary Figure S1, and all DEGs are listed in **Supplementary Table S1**  Click here for additional data file

Genes (8): ARHGAP35, CCR3, ITGA2B, ITGA6, LPAR1, OR1N1, PRKACB, VAV3
Column: Data_Sheet_2.xlsx-Table_S9-Unnamed_189
Caption: of DEGs is shown in Supplementary Figure S1, and all DEGs are listed in **Supplementary Table S1**  Click here for additional data file

Genes (8): CREBBP, INSRR, ITGA2, LYN, OR8J1, PAK1, S1PR3, TNFRSF12A
Column: Data_Sheet_2.xlsx-Table_S9-Unnamed_190
Caption: of DEGs is shown in Supplementary Figure S1, and all DEGs are listed in **Supplementary Table S1**  Click here for additional data file

Genes (8): ARPC2, COL4A6, IFNA7, OR51V1, PIK3R2, PRKACG, RXFP2, SRC
Column: Data_Sheet_2.xlsx-Table_S9-Unnamed_191
Caption: of DEGs is shown in Supplementary Figure S1, and all DEGs are listed in **Supplementary Table S1**  Click here for additional data file

Genes (7): CCR4, CRK, EDNRA, FGF19, ITGA1, OR1S2, PDGFRB
Column: Data_Sheet_2.xlsx-Table_S9-Unnamed_192
Caption: of DEGs is shown in Supplementary Figure S1, and all DEGs are listed in **Supplementary Table S1**  Click here for additional data file

Genes (7): CDC25B, HTR1D, IFNA8, MMP2, OR1S1, PIK3CA, RAC1
Column: Data_Sheet_2.xlsx-Table_S9-Unnamed_193
Caption: of DEGs is shown in Supplementary Figure S1, and all DEGs are listed in **Supplementary Table S1**  Click here for additional data file

Genes (7): BRCA2, CCR5, CRKL, OR9Q1, P2RY1, PIK3CB, SOS1
Column: Data_Sheet_2.xlsx-Table_S9-Unnamed_194
Caption: of DEGs is shown in Supplementary Figure S1, and all DEGs are listed in **Supplementary Table S1**  Click here for additional data file

Genes (7): COL4A1, HTR1B, IFNA10, MAP3K13, MAPK1, OR8U3, PIK3CD
Column: Data_Sheet_2.xlsx-Table_S9-Unnamed_195
Caption: of DEGs is shown in Supplementary Figure S1, and all DEGs are listed in **Supplementary Table S1**  Click here for additional data file

Genes (7): CCR6, GSN, MMP1, OR9Q2, P2RX7, PLA2G2D, SHC2
Column: Data_Sheet_2.xlsx-Table_S9-Unnamed_196
Caption: of DEGs is shown in Supplementary Figure S1, and all DEGs are listed in **Supplementary Table S1**  Click here for additional data file

Genes (7): BRAF, CDC42, COL6A6, EGFR, HTR1E, IFNA13, OR8B12
Column: Data_Sheet_2.xlsx-Table_S9-Unnamed_197
Caption: of DEGs is shown in Supplementary Figure S1, and all DEGs are listed in **Supplementary Table S1**  Click here for additional data file

Genes (7): CCR7, COL4A2, CTSG, EGF, MYLK3, OR8K3, RASGRP1
Column: Data_Sheet_2.xlsx-Table_S9-Unnamed_198
Caption: of DEGs is shown in Supplementary Figure S1, and all DEGs are listed in **Supplementary Table S1**  Click here for additional data file

Genes (7): CACNA2D1, FYN, IFNA14, MMP9, OR8K1, P2RY2, SSH1
Column: Data_Sheet_2.xlsx-Table_S9-Unnamed_199
Caption: of DEGs is shown in Supplementary Figure S1, and all DEGs are listed in **Supplementary Table S1**  Click here for additional data file

Genes (7): CACNB1, CCR8, HTR1A, MLH1, NCKAP1L, OR6T1, PIK3CG
Column: Data_Sheet_2.xlsx-Table_S9-Unnamed_200
Caption: of DEGs is shown in Supplementary Figure S1, and all DEGs are listed in **Supplementary Table S1**  Click here for additional data file

Genes (7): COL4A4, GZMA, IFNA16, OR10S1, PIK3R1, RRAS, SRF
Column: Data_Sheet_2.xlsx-Table_S9-Unnamed_201
Caption: of DEGs is shown in Supplementary Figure S1, and all DEGs are listed in **Supplementary Table S1**  Click here for additional data file

Genes (7): ARAF, CACNB2, EDNRB, IL26, OR1K1, PIK3R2, SPI1
Column: Data_Sheet_2.xlsx-Table_S9-Unnamed_202
Caption: of DEGs is shown in Supplementary Figure S1, and all DEGs are listed in **Supplementary Table S1**  Click here for additional data file

Genes (6): CHRM1, CXCL16, GNG12, IKBKB, OR4D5, SOS2
Column: Data_Sheet_2.xlsx-Table_S9-Unnamed_203
Caption: of DEGs is shown in Supplementary Figure S1, and all DEGs are listed in **Supplementary Table S1**  Click here for additional data file

Genes (6): CACNB3, CHRNA10, IL10, MDM2, MRAS, OR2A2
Column: Data_Sheet_2.xlsx-Table_S9-Unnamed_204
Caption: of DEGs is shown in Supplementary Figure S1, and all DEGs are listed in **Supplementary Table S1**  Click here for additional data file

Genes (6): ARNT2, CACNB4, CHRM2, EDA2R, ITGA6, OR8H2
Column: Data_Sheet_2.xlsx-Table_S9-Unnamed_205
Caption: of DEGs is shown in Supplementary Figure S1, and all DEGs are listed in **Supplementary Table S1**  Click here for additional data file

Genes (6): CHRM4, CHUK, DIAPH2, IL10RA, ITGAV, OR8H3
Column: Data_Sheet_2.xlsx-Table_S9-Unnamed_206
Caption: of DEGs is shown in Supplementary Figure S1, and all DEGs are listed in **Supplementary Table S1**  Click here for additional data file

Genes (6): CACNG1, CHRM3, IL10RB, ITGA2, ITGB1, OR10G9
Column: Data_Sheet_2.xlsx-Table_S9-Unnamed_207
Caption: of DEGs is shown in Supplementary Figure S1, and all DEGs are listed in **Supplementary Table S1**  Click here for additional data file

Genes (6): AKT3, EPOR, ITGA1, LTB4R2, OR5T1, PRKCB
Column: Data_Sheet_2.xlsx-Table_S9-Unnamed_208
Caption: of DEGs is shown in Supplementary Figure S1, and all DEGs are listed in **Supplementary Table S1**  Click here for additional data file

Genes (5): IL11, OR5T3, RAF1, TAAR8, TIAM2
Column: Data_Sheet_2.xlsx-Table_S9-Unnamed_209
Caption: of DEGs is shown in Supplementary Figure S1, and all DEGs are listed in **Supplementary Table S1**  Click here for additional data file

Genes (6): CNR2, EGLN2, IL3RA, OR5T2, PIK3CA, PRKCA
Column: Data_Sheet_2.xlsx-Table_S9-Unnamed_210
Caption: of DEGs is shown in Supplementary Figure S1, and all DEGs are listed in **Supplementary Table S1**  Click here for additional data file

Genes (6): CNR1, DAPK3, IL3, OR56A4, PIK3CB, TNF
Column: Data_Sheet_2.xlsx-Table_S9-Unnamed_211
Caption: of DEGs is shown in Supplementary Figure S1, and all DEGs are listed in **Supplementary Table S1**  Click here for additional data file

Genes (6): CYSLTR1, EGLN3, IL2RG, OR5B21, PAK2, PIK3CD
Column: Data_Sheet_2.xlsx-Table_S9-Unnamed_212
Caption: of DEGs is shown in Supplementary Figure S1, and all DEGs are listed in **Supplementary Table S1**  Click here for additional data file

Genes (6): ARHGEF1, CALCR, DAPK1, EGFR, MKNK1, OR56A1
Column: Data_Sheet_2.xlsx-Table_S9-Unnamed_213
Caption: of DEGs is shown in Supplementary Figure S1, and all DEGs are listed in **Supplementary Table S1**  Click here for additional data file

Genes (6): GNRHR, IL2RB, MYLK3, OR8H1, PIAS1, PLA2G3
Column: Data_Sheet_2.xlsx-Table_S9-Unnamed_214
Caption: of DEGs is shown in Supplementary Figure S1, and all DEGs are listed in **Supplementary Table S1**  Click here for additional data file

Genes (6): CCR1, FGF20, GABBR2, OR51F1, PIK3CG, PRKCG
Column: Data_Sheet_2.xlsx-Table_S9-Unnamed_215
Caption: of DEGs is shown in Supplementary Figure S1, and all DEGs are listed in **Supplementary Table S1**  Click here for additional data file

Genes (5): OR10G8, PIK3R1, PTPN7, TAAR5, XCL2
Column: Data_Sheet_2.xlsx-Table_S9-Unnamed_216
Caption: of DEGs is shown in Supplementary Figure S1, and all DEGs are listed in **Supplementary Table S1**  Click here for additional data file

Genes (6): CALML6, IFNGR2, LPAR2, PIK3R2, RAPGEF2, RELA
Column: Data_Sheet_2.xlsx-Table_S9-Unnamed_217
Caption: of DEGs is shown in Supplementary Figure S1, and all DEGs are listed in **Supplementary Table S1**  Click here for additional data file

Genes (5): APPL1, EGF, HSPA1L, OR52N1, VIPR2
Column: Data_Sheet_2.xlsx-Table_S9-Unnamed_218
Caption: of DEGs is shown in Supplementary Figure S1, and all DEGs are listed in **Supplementary Table S1**  Click here for additional data file

Genes (5): CACNA1A, CCL1, FH, OR5M8, VIPR1
Column: Data_Sheet_2.xlsx-Table_S9-Unnamed_219
Caption: of DEGs is shown in Supplementary Figure S1, and all DEGs are listed in **Supplementary Table S1**  Click here for additional data file

Genes (5): GPR156, HSPA1B, OR5M3, TNFRSF10A, VEGFA
Column: Data_Sheet_2.xlsx-Table_S9-Unnamed_220
Caption: of DEGs is shown in Supplementary Figure S1, and all DEGs are listed in **Supplementary Table S1**  Click here for additional data file

Genes (5): HSP90AA1, IFNG, OR5M11, RAC2, TAAR2
Column: Data_Sheet_2.xlsx-Table_S9-Unnamed_221
Caption: of DEGs is shown in Supplementary Figure S1, and all DEGs are listed in **Supplementary Table S1**  Click here for additional data file

Genes (5): GRM4, HSPA2, IFNGR1, OR5K2, VEGFC
Column: Data_Sheet_2.xlsx-Table_S9-Unnamed_222
Caption: of DEGs is shown in Supplementary Figure S1, and all DEGs are listed in **Supplementary Table S1**  Click here for additional data file

Genes (5): CACNA1D, GRM5, OR51B4, TNFRSF10D, VEGFB
Column: Data_Sheet_2.xlsx-Table_S9-Unnamed_223
Caption: of DEGs is shown in Supplementary Figure S1, and all DEGs are listed in **Supplementary Table S1**  Click here for additional data file

Genes (5): CACNA1E, GRM2, IFNB1, OR13D1, WNT5B
Column: Data_Sheet_2.xlsx-Table_S9-Unnamed_224
Caption: of DEGs is shown in Supplementary Figure S1, and all DEGs are listed in **Supplementary Table S1**  Click here for additional data file

Genes (5): CCND1, KISS1R, OR52A5, RAC3, TNFRSF11A
Column: Data_Sheet_2.xlsx-Table_S9-Unnamed_225
Caption: of DEGs is shown in Supplementary Figure S1, and all DEGs are listed in **Supplementary Table S1**  Click here for additional data file

Genes (5): CACNA1B, GRM3, OR51M1, TNFRSF10B, TRAF4
Column: Data_Sheet_2.xlsx-Table_S9-Unnamed_226
Caption: of DEGs is shown in Supplementary Figure S1, and all DEGs are listed in **Supplementary Table S1**  Click here for additional data file

Genes (5): BCL2, GRM8, HSPA1A, IFNAR1, OR4D9
Column: Data_Sheet_2.xlsx-Table_S9-Unnamed_227
Caption: of DEGs is shown in Supplementary Figure S1, and all DEGs are listed in **Supplementary Table S1**  Click here for additional data file

Genes (5): CHRNG, OR51B6, PDGFA, PLA2G12B, TNFRSF10C
Column: Data_Sheet_2.xlsx-Table_S9-Unnamed_228
Caption: of DEGs is shown in Supplementary Figure S1, and all DEGs are listed in **Supplementary Table S1**  Click here for additional data file

Genes (5): CACNA1C, CHRNE, FGF22, IFNAR2, OR4D10
Column: Data_Sheet_2.xlsx-Table_S9-Unnamed_229
Caption: of DEGs is shown in Supplementary Figure S1, and all DEGs are listed in **Supplementary Table S1**  Click here for additional data file

Genes (5): DUSP8, GRM6, IL1RAP, OR5AN1, PDGFB
Column: Data_Sheet_2.xlsx-Table_S9-Unnamed_230
Caption: of DEGs is shown in Supplementary Figure S1, and all DEGs are listed in **Supplementary Table S1**  Click here for additional data file

Genes (5): BCL2L1, CACNA1F, CHRND, IL1B, OR4F17
Column: Data_Sheet_2.xlsx-Table_S9-Unnamed_231
Caption: of DEGs is shown in Supplementary Figure S1, and all DEGs are listed in **Supplementary Table S1**  Click here for additional data file

Genes (5): AMHR2, CACNA1S, HRH3, OR51G2, PDGFRA
Column: Data_Sheet_2.xlsx-Table_S9-Unnamed_232
Caption: of DEGs is shown in Supplementary Figure S1, and all DEGs are listed in **Supplementary Table S1**  Click here for additional data file

Genes (5): GRM7, IL1R1, MAP4K1, MSH2, OR5AR1
Column: Data_Sheet_2.xlsx-Table_S9-Unnamed_233
Caption: of DEGs is shown in Supplementary Figure S1, and all DEGs are listed in **Supplementary Table S1**  Click here for additional data file

Genes (5): AMH, GRM1, OR2AE1, TNFRSF1A, VHL
Column: Data_Sheet_2.xlsx-Table_S9-Unnamed_234
Caption: of DEGs is shown in Supplementary Figure S1, and all DEGs are listed in **Supplementary Table S1**  Click here for additional data file

Genes (5): CHRNA9, DUSP9, IL2RA, OR51E2, VEGFD
Column: Data_Sheet_2.xlsx-Table_S9-Unnamed_235
Caption: of DEGs is shown in Supplementary Figure S1, and all DEGs are listed in **Supplementary Table S1**  Click here for additional data file

Genes (5): F2RL3, IL20RB, OR4F16, PPM1A, RALBP1
Column: Data_Sheet_2.xlsx-Table_S9-Unnamed_236
Caption: of DEGs is shown in Supplementary Figure S1, and all DEGs are listed in **Supplementary Table S1**  Click here for additional data file

Genes (5): CHRNA6, HSP90AB1, IL21, OR51Q1, PPM1B
Column: Data_Sheet_2.xlsx-Table_S9-Unnamed_237
Caption: of DEGs is shown in Supplementary Figure S1, and all DEGs are listed in **Supplementary Table S1**  Click here for additional data file

Genes (5): CHRNA5, MAPK3, MSH3, OR51G1, TNFSF18
Column: Data_Sheet_2.xlsx-Table_S9-Unnamed_238
Caption: of DEGs is shown in Supplementary Figure S1, and all DEGs are listed in **Supplementary Table S1**  Click here for additional data file

Genes (5): CRK, GRIK5, IL2, OR2Z1, RPS6KA4
Column: Data_Sheet_2.xlsx-Table_S9-Unnamed_239
Caption: of DEGs is shown in Supplementary Figure S1, and all DEGs are listed in **Supplementary Table S1**  Click here for additional data file

Genes (5): CACNA2D4, CHRNA4, CYCS, IL20RA, OR51I1
Column: Data_Sheet_2.xlsx-Table_S9-Unnamed_240
Caption: of DEGs is shown in Supplementary Figure S1, and all DEGs are listed in **Supplementary Table S1**  Click here for additional data file

Genes (5): BMPR2, CRKL, GRIN1, HSPA6, OR51I2
Column: Data_Sheet_2.xlsx-Table_S9-Unnamed_241
Caption: of DEGs is shown in Supplementary Figure S1, and all DEGs are listed in **Supplementary Table S1**  Click here for additional data file

Genes (5): BMPR1A, CCNE1, GRIN2A, MAPK7, OR52D1
Column: Data_Sheet_2.xlsx-Table_S9-Unnamed_242
Caption: of DEGs is shown in Supplementary Figure S1, and all DEGs are listed in **Supplementary Table S1**  Click here for additional data file

Genes (5): CHRNA7, DCC, FGF19, IL6R, OR52H1
Column: Data_Sheet_2.xlsx-Table_S9-Unnamed_243
Caption: of DEGs is shown in Supplementary Figure S1, and all DEGs are listed in **Supplementary Table S1**  Click here for additional data file

Genes (5): BMPR1B, CDC42, GRIN2B, OR5V1, RAC1
Column: Data_Sheet_2.xlsx-Table_S9-Unnamed_244
Caption: of DEGs is shown in Supplementary Figure S1, and all DEGs are listed in **Supplementary Table S1**  Click here for additional data file

Genes (5): CDH1, CHRNA1, CRLF2, OR2B2, SOS1
Column: Data_Sheet_2.xlsx-Table_S9-Unnamed_245
Caption: of DEGs is shown in Supplementary Figure S1, and all DEGs are listed in **Supplementary Table S1**  Click here for additional data file

Genes (5): CLCA1, GRIN2C, IL6ST, MAPK1, SOS2
Column: Data_Sheet_2.xlsx-Table_S9-Unnamed_246
Caption: of DEGs is shown in Supplementary Figure S1, and all DEGs are listed in **Supplementary Table S1**  Click here for additional data file

Genes (5): CHRM5, DUSP14, E2F1, IFNK, OR1I1
Column: Data_Sheet_2.xlsx-Table_S9-Unnamed_247
Caption: of DEGs is shown in Supplementary Figure S1, and all DEGs are listed in **Supplementary Table S1**  Click here for additional data file

Genes (5): CHUK, GRIN2D, IL7, MAP4K2, OR52E4
Column: Data_Sheet_2.xlsx-Table_S9-Unnamed_248
Caption: of DEGs is shown in Supplementary Figure S1, and all DEGs are listed in **Supplementary Table S1**  Click here for additional data file

Genes (5): CHRNA3, MAPK8, PF4, PRKX, ZBTB16
Column: Data_Sheet_2.xlsx-Table_S9-Unnamed_249
Caption: of DEGs is shown in Supplementary Figure S1, and all DEGs are listed in **Supplementary Table S1**  Click here for additional data file

Genes (5): CHRNA2, CXCL2, EGFR, OR52N2, RAF1
Column: Data_Sheet_2.xlsx-Table_S9-Unnamed_250
Caption: of DEGs is shown in Supplementary Figure S1, and all DEGs are listed in **Supplementary Table S1**  Click here for additional data file

Genes (5): CXCL3, MAPKAPK2, NR3C1, OR52E6, PRKCB
Column: Data_Sheet_2.xlsx-Table_S9-Unnamed_251
Caption: of DEGs is shown in Supplementary Figure S1, and all DEGs are listed in **Supplementary Table S1**  Click here for additional data file

Genes (5): BMP2, EGF, OR52N5, PRKCA, S1PR2
Column: Data_Sheet_2.xlsx-Table_S9-Unnamed_252
Caption: of DEGs is shown in Supplementary Figure S1, and all DEGs are listed in **Supplementary Table S1**  Click here for additional data file

Genes (5): LTB4R, OR2J3, PF4V1, RRAS, SLC2A1
Column: Data_Sheet_2.xlsx-Table_S9-Unnamed_253
Caption: of DEGs is shown in Supplementary Figure S1, and all DEGs are listed in **Supplementary Table S1**  Click here for additional data file

Genes (5): BMP7, CEBPA, GRIK4, OR2B3, TAOK3
Column: Data_Sheet_2.xlsx-Table_S9-Unnamed_254
Caption: of DEGs is shown in Supplementary Figure S1, and all DEGs are listed in **Supplementary Table S1**  Click here for additional data file

Genes (5): FADD, GNG12, IFNL3, OR52N4, P2RY8
Column: Data_Sheet_2.xlsx-Table_S9-Unnamed_255
Caption: of DEGs is shown in Supplementary Figure S1, and all DEGs are listed in **Supplementary Table S1**  Click here for additional data file

Genes (5): CHRNB2, IL1B, OR52E8, RAD51, TNFRSF21
Column: Data_Sheet_2.xlsx-Table_S9-Unnamed_257
Caption: of DEGs is shown in Supplementary Figure S1, and all DEGs are listed in **Supplementary Table S1**  Click here for additional data file

Genes (5): CHRNB3, ELOC, FAS, MRAS, OR9G1
Column: Data_Sheet_2.xlsx-Table_S9-Unnamed_258
Caption: of DEGs is shown in Supplementary Figure S1, and all DEGs are listed in **Supplementary Table S1**  Click here for additional data file

Genes (5): CHRNB4, IFNL2, NTF3, OR13J1, PRKCG
Column: Data_Sheet_2.xlsx-Table_S9-Unnamed_259
Caption: of DEGs is shown in Supplementary Figure S1, and all DEGs are listed in **Supplementary Table S1**  Click here for additional data file

Genes (5): ELOB, FASLG, IL1R1, OR8J3, P2RX2
Column: Data_Sheet_2.xlsx-Table_S9-Unnamed_260
Caption: of DEGs is shown in Supplementary Figure S1, and all DEGs are listed in **Supplementary Table S1**  Click here for additional data file

Genes (5): CXCL8, IFNW1, OR5B12, S1PR4, TP53
Column: Data_Sheet_2.xlsx-Table_S9-Unnamed_261
Caption: of DEGs is shown in Supplementary Figure S1, and all DEGs are listed in **Supplementary Table S1**  Click here for additional data file

Genes (5): FAS, OR56A3, P2RY13, PPBP, RAC2
Column: Data_Sheet_2.xlsx-Table_S9-Unnamed_262
Caption: of DEGs is shown in Supplementary Figure S1, and all DEGs are listed in **Supplementary Table S1**  Click here for additional data file

Genes (5): DVL3, NR4A1, OR56A5, SCTR, TSLP
Column: Data_Sheet_2.xlsx-Table_S9-Unnamed_263
Caption: of DEGs is shown in Supplementary Figure S1, and all DEGs are listed in **Supplementary Table S1**  Click here for additional data file

Genes (5): ERBB2, IL4, OR51B2, P2RX6, PLA2G2C
Column: Data_Sheet_2.xlsx-Table_S9-Unnamed_264
Caption: of DEGs is shown in Supplementary Figure S1, and all DEGs are listed in **Supplementary Table S1**  Click here for additional data file

Genes (5): DVL2, FASLG, IL4R, OR5AK2, P2RY14
Column: Data_Sheet_2.xlsx-Table_S9-Unnamed_265
Caption: of DEGs is shown in Supplementary Figure S1, and all DEGs are listed in **Supplementary Table S1**  Click here for additional data file

Genes (5): BID, IL5, NPFFR1, NTRK2, OR52L1
Column: Data_Sheet_2.xlsx-Table_S9-Unnamed_266
Caption: of DEGs is shown in Supplementary Figure S1, and all DEGs are listed in **Supplementary Table S1**  Click here for additional data file

Genes (5): GRPR, IL5RA, NTRK1, OR2AG2, TGFA
Column: Data_Sheet_2.xlsx-Table_S9-Unnamed_267
Caption: of DEGs is shown in Supplementary Figure S1, and all DEGs are listed in **Supplementary Table S1**  Click here for additional data file

Paper: PMC6799077 (part 6 of 6)
